Paper: PMC11585937
Gene lists read by software from the paper's tables and supplementary files (Rummagene). Names were converted to human gene symbols, whatever the organism studied; row order is not kept.

Column: 12992_2024_1085_MOESM3_ESM.pdf-9-S33
Genes (6): RPS28, RPS27, RPS26, RPS29, FAU, HTR1E

Column: 12992_2024_1085_MOESM3_ESM.pdf-10-S25
Genes (8): RPS23, RPS19, RPS17, RPS20, RPS16, RPS24, RPS21, RPS18
